Source: Rummagene, which extracts columns of genes from supplementary tables. Genes are given as human symbols even where the study used another organism, and not in the table's order.

Genes (5): FXN, ALAS2, TIMM8A, ABCB7, ISCU
Column: 13023_2025_Article_3868.nxml-Table_6-Gene

Paper: PMC12211147
